Source: Rummagene, which extracts columns of genes from supplementary tables. Genes are given as human symbols even where the study used another organism, and not in the table's order.

Genes (7): HLA-B HLA-DPB1 HLA-DQB1 HLA-DRB3 HLA-DRB1 HLA-A HLA-C
Column: pone.0039986.s002.xls-PCR-SSOP-GENE
Caption: An overview of all allele frequency data, OR and p-values is given in Supplementary **Table S1**  Genotype and phenotype analysis for all broad HLA alleles and SSOP analysis. (XLS)  Click here for additional data file

Paper: PMC3393726
